Source: Rummagene, which extracts columns of genes from supplementary tables. Genes are given as human symbols even where the study used another organism, and not in the table's order.

Genes (32): SH2B3, TNFSF4, IRF5, IKZF1, JAZF1, SPRED2, FCGR2A, BLTP3A, IRF8, BANK1, SLC15A4, BLK, ITGAM, IKZF3, IKZF2, IFIH1, CSK, TNIP1, IRF7, PTPN22, PLD2, IL12A, TYK2, STAT4, UBE2L3, CD44, ARID5B, WDFY4, IL10, RAD51B, LYST, TNFAIP3
Column: lupus-12-1.nxml-Table_1-Locus

Paper: PMC12164615
